Paper: PMC4771175 (part 13 of 21)
Source: Rummagene, which extracts columns of genes from supplementary tables. Genes are given as human symbols even where the study used another organism, and not in the table's order.

Column: pcbi.1004765.s016.xlsx-A_Reactome_gene_lists-Unnamed_160
Genes (97): ALDH4A1, ARHGEF3, CAMK2D, CLCN3, CRAT, CXCL2, DPYSL4, DYNC1H1, EIF3A, EVL, FEN1, FFAR2, FGFR2, GHRHR, GLB1, GNB1, GRB2, H2BC13, H2BC5, HDAC1, HDAC8, HTR1B, IFIT2, IFT54, IL3RA, JAM3, KCNC2, KSR2, LAMTOR2, LAT, MARK3, MIA2, MKNK1, MLST8, MOV10, MRPL27, MTOR, NCAM1, NCK1, NCKAP1L, NCSTN, NEFL, NF2, NFYA, NOD2, NRAS, NRG3, NUP210, OPRK1, OR2T33, PDGFRA, PDPK1, PHB1, PHF2, PHF8, PIAS4, PLCB2, PLG, POM121, PPP2R1B, PPP2R5A, PPP2R5D, PRICKLE1, PROK2, PSMA7, PSMB11, PSMB2, PSMB4, PSMB5, PSMB7, PSMB8, PSMB9, PSMC2, PSMC4, PSMC5, PSME1, RAB11A, RNF111, RNF138, SKP1, SLC35B2, SLC35B3, SMURF2, SRSF11, STAT2, STT3A, TAOK1, TKFC, TMPO, TPCN1, TRIM32, UBE2E1, UNC5B, VCAM1, YWHAE, YWHAG, ZW10

Column: pcbi.1004765.s016.xlsx-A_Reactome_gene_lists-Unnamed_161
Genes (95): ALDH6A1, ARHGEF4, CAMK2G, CEP43, CLCN4, CREBBP, CTDSP2, CXCL3, DDOST, DPYSL5, DYNC1I1, EIF3B, EZR, FFAR3, FGFR3, GHRL, GMPPA, GNB2, GRIN1, H2AC4, H2BC14, H2BC9, HDAC2, HTR1D, IFIT3, IL5, KCNC3, KDR, LAMTOR2, LAMTOR3, LCK, MDM2, MKNK1, MLST8, MOV10, MRPL28, MTOR, NCAM1, NCK2, NEDD4, NEFL, NF1, NFYB, NOX1, NRAS, NRG1, NRG4, NUP214, OPRL1, OR2T34, PDGFRB, PHF20, PIK3CA, PLCB3, PLK1, PMS2, PPIA, PPP2CA, PPP2R5A, PPP2R5B, PPP2R5E, PRKCA, PROKR1, PSMA8, PSMB2, PSMB3, PSMB5, PSMB6, PSMB8, PSMB9, PSMC1, PSMC3, PSMC5, PSMC6, PSME2, RAB13, RNF14, RORA, SLC35B3, SLC35D1, SOST, SRSF2, STX5, SUMO1, THEM4, TMPO, TPCN2, TRIM36, TRIP11, UBA52, UBN1, VIM, YWHAG, YWHAH, ZWILCH

Column: pcbi.1004765.s016.xlsx-A_Reactome_gene_lists-Unnamed_162
Genes (94): ALDH7A1, ARHGEF6, CAMK4, CLCN5, CRLS1, CTNNB1, CXCL5, DDX41, DRAP1, DYNC1I2, EIF3C, FARP2, FGD1, FGFR4, FKBP6, GHSR, GMPPB, GNB3, GRIN2A, H2AC6, H2BC11, H2BC15, HDAC3, HTR1E, IFITM1, IL5RA, KCNC4, KLK2, LAMTOR3, LAT, LCP2, LRIG1, MLST8, MOV10, MRPL3, MTOR, NCAM1, NCKAP1, NEFL, NF1, NFYC, NOX3, NR4A1, NRG1, NRG2, NUP35, OPRM1, OR2T35, PAQR3, PEA15, PHF21A, PIK3CB, PMF1, PNKP, PPBP, PPFIA1, PPP2CB, PPP2R5B, PPP2R5C, PPP5C, PRKCB, PROKR2, PSIP1, PSMB1, PSMB3, PSMB4, PSMB6, PSMB7, PSMB9, PSMC1, PSMC2, PSMC4, PSMC6, PSMD1, PSME3, RAB14, RNF144B, RORB, SLC35B4, SMOX, SOX13, SRSF3, SYVN1, TNRC6A, TPR, TRDN, TRIM37, TTBK2, UBA52, UBB, XIAP, YWHAH, YWHAQ, ZWINT

Column: pcbi.1004765.s016.xlsx-A_Reactome_gene_lists-Unnamed_163
Genes (93): ALDH9A1, ARHGEF7, CAMP, CLCN6, CROT, CTSA, CXCL6, DUSP1, DYNC1LI2, EIF3D, FES, FGD2, FKBP1A, FOXM1, GIP, GNB4, GNE, GRIN2B, H2AC7, H2BC12, H2BC17, HRAS, HTR1F, IFITM2, IQGAP1, KCND1, KLK7, LAT, LCK, MAP2K1, MOV10, MRPL30, MTOR, NCAM1, NCKAP1L, NEFL, NF1, NOS3, NOXA1, NPAS2, NRAS, NRG2, NRG3, NUP37, OR2T4, OXER1, PDE3B, PEBP1, PHF8, PIK3CD, POLB, POM121, PPFIA2, PPIA, PPP2R1A, PPP2R5C, PPP2R5D, PRKAA1, PRKCG, PSAP, PSMA1, PSMB10, PSMB4, PSMB5, PSMB7, PSMB8, PSMC1, PSMC2, PSMC3, PSMC5, PSMD1, PSMD10, PSME4, PTAFR, RAB1A, RIGI, RNF182, RORC, SLC35C1, SOX17, SRSF4, SULT1A1, TFG, TNRC6B, TRIM10, TRIM39, TRPA1, TTC21B, UBB, UBC, YWHAB, YWHAQ, YWHAZ

Column: pcbi.1004765.s016.xlsx-A_Reactome_gene_lists-Unnamed_164
Genes (93): ALDOA, ARHGEF9, CANX, CLCN7, CSNK1G2, CTSC, CXCL8, DEFA1, DUSP10, DYNC2H1, EIF3E, FGA, FGD3, FMOD, FZR1, GIPR, GNB5, GNPNAT1, GRIN2C, H2AC14, H2BC13, H3C1, HTR2A, IFITM3, IFT56, IKBKB, IRS1, KCND2, KLKB1, LCK, MAP2K1, MAP2K2, MLST8, MRPL32, MTOR, NCAM1, NCK1, NEFL, NF1, NOXO1, NR1D1, NR4A1, NRAS, NRG1, NRG3, NRG4, NUP43, OR2T5, OXGR1, PDGFA, PHB1, PIK3R1, POLD1, PPFIA3, PPP1CC, PPP2R1B, PPP2R5D, PPP2R5E, PRDM16, PRKAA2, PRKCA, PRKG1, PSMA2, PSMB11, PSMB5, PSMB6, PSMB8, PSMB9, PSMC2, PSMC3, PSMC4, PSMC6, PSMD10, PSMD11, PSMF1, PTGER1, PYY, RAB1B, RNF19B, RPS27A, SLC35D1, SOX2, SRSF5, SULT1A2, TGFA, TNRC6C, TRIM14, TRIM41, TRPC1, UBC, UBE2C, YWHAE, YWHAZ

Column: pcbi.1004765.s016.xlsx-A_Reactome_gene_lists-Unnamed_165
Genes (91): ALDOB, ARPC1A, CAPZA1, CCN2, CLCNKA, CTSD, CXCL9, DEFA3, DUSP16, DYNC2LI1, EIF3F, FGB, FGD4, FOXO1, GINS1, GLP1R, GNG10, GOLGA2, GRIN2D, H2BC1, H2BC14, H4C1, HTR2B, IFNA1, IFT70A, IL17RD, IRS2, KCND3, LAMA1, MAP2K1, MAP2K2, MAP3K11, MOV10, MRPL33, NCAM1, NCK2, NEFL, NF1, NR1H4, NR4A1, NRAS, NRG1, NRG2, NRG4, NSL1, NUP50, OR2T6, P2RY12, PAQR3, PDGFB, PIK3R2, POLD2, PPFIA4, PPP2CA, PPP2R5A, PPP2R5E, PPP5C, PRDM9, PRKAB1, PRKCB, PRKG2, PSMA3, PSMB2, PSMB6, PSMB7, PSMB9, PSMC1, PSMC3, PSMC4, PSMC5, PSMD1, PSMD11, PSMD12, PTGFR, QRFP, RAB4A, RAC1, RNF220, RPTOR, SLC35D2, SOX3, SRSF6, SULT1A3, TMED10, TRAT1, TRIM17, TRIM50, TRPC3, UBE2C, UBE2D1, YWHAG

Column: pcbi.1004765.s016.xlsx-A_Reactome_gene_lists-Unnamed_166
Genes (89): ALDOC, ARPC1B, CAPZA2, CLCNKB, CTSA, CTSG, CXCR1, DEFA4, DUSP2, DYNLL1, EIF3G, FGF1, FOXO3, FPR1, GINS2, GLP2R, GNG11, GORASP1, GRK5, H2AC18, H2BC15, H2BC3, HTR2C, IFNA10, IL2, ITGA2B, KCNF1, LAMA2, MAP2K2, MAP3K11, MAPK1, MRPL34, MTOR, NEFL, NF1, NOS3, NRAS, NRF1, NRG1, NRG2, NRG3, NUDC, NUP54, OR2T7, P2RY13, PAQR3, PDGFA, PDGFRA, PIK3R3, POLD3, PPP2CB, PPP2R5B, PPP5C, PRKAA1, PRKAB2, PRKACA, PRKCD, PRMT1, PSMA1, PSMA4, PSMB3, PSMB7, PSMB8, PSMC1, PSMC2, PSMC4, PSMC5, PSMC6, PSMD10, PSMD12, PSMD13, QRFP, QRFPR, RAB5C, RAE1, RNF25, RRAGA, SLC36A1, SOX4, SRSF7, SULT1B1, TMED2, TRIB3, TRIM2, TRIM63, TRPC4, UBE2D1, UBE2E1, YWHAH

Column: pcbi.1004765.s016.xlsx-A_Reactome_gene_lists-Unnamed_167
Genes (89): ALOX12, ARPC2, CARD11, CLIC2, CTSH, CUBN, CXCR2, DEFA5, DUSP4, DYNLL2, EIF3H, FGF10, FOXO4, FPR2, GINS3, GNAS, GNG12, GOSR2, GRM1, H2AC20, H2BC17, HTR4, IFNA14, IL2RA, ITGB3, KCNG1, LAMA3, MAP2K5, MAPK1, MAPK3, MRPL35, NCAM1, NF1, NR4A1, NRAS, NRG1, NRG2, NRG3, NRG4, NUF2, NUP62, OLAH, OR2T8, P2RY14, PDGFA, PDGFB, PDGFRB, PLCG1, POLD4, PPP2R1A, PPP2R5C, PRKAA1, PRKAA2, PRKACB, PRKAG1, PRKCE, PRMT5, PSMA2, PSMA5, PSMB4, PSMB8, PSMB9, PSMC2, PSMC3, PSMC5, PSMC6, PSMD1, PSMD11, PSMD13, PSMD14, QRFPR, RAB8A, RAN, RLN2, RNF34, RRAGB, SLC36A2, SOX6, SRSF9, SULT1C2, TRAPPC1, TRIM21, TRIM69, TRPC4AP, TSC2, TTC8, UBE2E1, VRK1, YWHAQ

Column: pcbi.1004765.s016.xlsx-A_Reactome_gene_lists-Unnamed_168
Genes (91): ALOX12B, ARPC3, CARD9, CP, CTSZ, CXCR3, CYP11A1, DEFA6, DUSP5, DZIP3, EIF3I, FGF16, FPR3, FRS2, GINS4, GNB1, GNG13, GPAA1, GRM5, H2BC21, H2BC5, H3C1, HTR5A, IFNA16, IL2RB, ITK, KCNG2, LAMA4, MAP3K11, MAPK3, MAPKAP1, MRPL36, NEFL, NR4A1, NRAS, NRG1, NRG2, NRG3, NRG4, NUP107, NUP85, OR2V1, OXCT1, P2RY4, PAK1, PAQR3, PDGFB, PDGFRA, PDPK1, POLE, PORCN, PPP2R1B, PPP2R5D, PRKAA2, PRKAB1, PRKACG, PRKAG2, PRKCG, PRMT6, PSMA3, PSMA6, PSMB5, PSMB9, PSMC1, PSMC3, PSMC4, PSMC6, PSMD1, PSMD10, PSMD12, PSMD14, PSMD2, RAC1, RANBP1, RASGRP1, RLN3, RNF4, RRAGC, SLC37A4, SOX7, SSB, SULT1C4, TRAPPC10, TRIM22, TRIM71, TRPC5, TUBA1A, UBA52, VRK1, VRK2, YWHAZ

Column: pcbi.1004765.s016.xlsx-A_Reactome_gene_lists-Unnamed_169
Genes (91): ALOX15, ARPC4, CASP1, CTNS, CUL7, CXCR4, CYP11B1, DEFB1, DUSP6, EGF, EIF3J, FGF17, FSHB, FURIN, GMNN, GNB2, GNG2, GRIA1, GRP, H2BC9, H3C15, H4C1, HTR6, IFNA17, IL2RG, ITPR1, KCNG3, LAMA5, MAPK1, MAPKAP1, MARK3, MRPL37, NF1, NRAS, NRG1, NRG2, NRG3, NRG4, NUP133, NUP88, OR2V2, PAK1, PAK2, PCCA, PDE1A, PDGFRA, PDGFRB, PDYN, PEA15, POLE2, PPP2CA, PPP2R2A, PPP2R5A, PPP2R5E, PRKAB1, PRKAB2, PRKAG3, PRKCA, PRKCH, PRMT7, PSMA4, PSMA7, PSMB6, PSMC1, PSMC2, PSMC4, PSMC5, PSMD1, PSMD10, PSMD11, PSMD13, PSMD2, PSMD3, RALA, RANBP2, RASGRP2, RNF41, RRAGD, RXFP1, SLC38A1, SOX9, SSRP1, SULT1E1, TRAPPC2, TRIM25, TRIM9, TRPC6, TUBA4A, UBB, VRK2, WAPL

Column: pcbi.1004765.s016.xlsx-A_Reactome_gene_lists-Unnamed_170
Genes (90): ALOX15B, ARPC5, CASP10, CUTC, CXCL8, CXCR5, CYP11B2, DEFB103A, DUSP7, EGFR, EIF3K, FGF18, FSHR, FYN, GNB3, GNG3, GOLGA2, GRPR, H2AC18, H2BC11, H2BC26, HDAC7, HTR7, IFNA2, IL3, ITPR2, KCNG4, LAMB1, MAPK11, MARK3, MDM2, MRPL38, NR4A1, NRG1, NRG2, NRG3, NRG4, NUP160, NUP93, OR2W1, PAK2, PAQR3, PCCB, PDE1B, PDGFRB, PDPK1, PEBP1, PENK, POLH, PPP2CB, PPP2R2D, PPP2R5B, PPP5C, PRKAB2, PRKAG1, PRKCB, PRKCQ, PSMA1, PSMA5, PSMA8, PSMB7, PSMC2, PSMC3, PSMC5, PSMC6, PSMD10, PSMD11, PSMD12, PSMD14, PSMD3, PSMD4, RALGAPA2, RANGAP1, RBBP4, RGS18, RNF6, RRM2B, RXFP2, SLC38A2, SRY, SULT2A1, SUPT16H, TRAPPC2L, TRIM26, TRIP12, TRPC7, TUBB, UBC, WAPL, XPO1

Column: pcbi.1004765.s016.xlsx-A_Reactome_gene_lists-Unnamed_171
Genes (89): ALOX5, ARRB1, CASP2, CXCR6, CXXC1, CYBRD1, CYP17A1, DEFB104A, DUSP8, EIF4A1, ENAH, FGF19, FZD4, GAB2, GNB4, GNG4, GORASP1, H2AC20, H2BC12, H3-4, HBEGF, HERC2, IFNA21, IL3RA, INSL3, ITPR3, KCNH1, LAMB2, MAPK12, MDM2, MRPL39, NRAS, NRG2, NRG3, NRG4, NUP37, NUP98, OR2W3, PAK3, PAQR3, PDE1A, PDE1C, PDGFA, PEA15, PEX11A, PF4, PHB1, POLI, PPP2R1A, PPP2R5A, PPP2R5C, PRKAG1, PRKAG2, PRKCG, PRKCZ, PRNP, PSMA2, PSMA6, PSMB1, PSMB8, PSMC3, PSMC4, PSMC6, PSMD1, PSMD11, PSMD12, PSMD13, PSMD2, PSMD4, PSMD5, RALGAPB, RBBP5, RBX1, RGS19, RPS27A, RUNX2, RXFP3, SLC38A3, SULT2B1, SUPT4H1, TCF4, TRAPPC3, TRIM29, TRPM1, TUBB4A, UBA1, VAV1, XPO1, ZW10

Column: pcbi.1004765.s016.xlsx-A_Reactome_gene_lists-Unnamed_172
Genes (86): ALOX5AP, ARRB2, CASP4, CYC1, CYP19A1, CYSLTR1, DEFB105A, DMTN, DUSP9, EIF4A2, ERAP1, FGF2, FZD5, GABBR1, GNB5, GNG5, GORASP2, H2BC13, H2BC21, HCRT, HMGA1, IFNA4, IL5, INSL5, JAK1, KCNH2, LAMB3, LMAN1, MAPK13, MRPL4, NRG1, NRG3, NRG4, NRP1, NUP43, NUP58, PAQR3, PDE1A, PDE1B, PDGFA, PDGFB, PEBP1, PIK3C3, PLIN2, PMCH, POLK, PPP2R1B, PPP2R5B, PPP2R5D, PRKAG2, PRKAG3, PROS1, PSMA1, PSMA3, PSMA7, PSMB10, PSMB9, PSMC4, PSMC5, PSMD1, PSMD10, PSMD12, PSMD13, PSMD14, PSMD3, PSMD5, PSMD6, RAB3A, RBBP7, RCC1, RGS2, RHOQ, RXFP4, RXRA, SAR1B, SLC38A4, SULT4A1, SUPT5H, TCF7, TRAPPC4, TRIM3, TRPM2, TUBB4B, UBA3, ZW10, ZWILCH

Column: pcbi.1004765.s016.xlsx-A_Reactome_gene_lists-Unnamed_173
Genes (88): AMACR, ASH2L, CASP8, CYP1A1, CYSLTR2, DAD1, DEFB106A, EBF1, EIF2S1, EIF4A3, ERAP2, FGF20, FZD6, GABBR2, GNG10, GNG7, H2AB1, H2BC14, H3C15, HCRTR1, HMGA2, IFNA5, IL5RA, JAK2, KCNH3, KEL, LAMC1, LMAN1L, MAPK14, MLST8, MRPL40, NRG2, NRG4, NRP2, NUP42, NUP85, PAQR3, PDE1B, PDE1C, PDGFA, PDGFB, PDGFRA, PELI1, PHB1, PIK3CA, PNOC, POLL, PPARA, PPP2R5A, PPP2R5C, PPP2R5E, PRKAG3, PSAP, PSMA1, PSMA2, PSMA4, PSMA8, PSMB11, PSMC1, PSMC5, PSMC6, PSMD10, PSMD11, PSMD13, PSMD14, PSMD2, PSMD4, PSMD6, PSMD7, RAF1, RCOR1, RGS21, RNGTT, RPS27A, RXRB, SAA1, SEC13, SLC38A5, TAF1, TBXAS1, TCF7L1, TRAPPC5, TRIM31, TRPM3, TUBG1, UBA5, ZWILCH, ZWINT

Column: pcbi.1004765.s016.xlsx-A_Reactome_gene_lists-Unnamed_174
Genes (89): AMD1, ATF1, CASP9, CYP1A2, DAB2IP, DCP2, DEFB107A, EFNA1, EIF2S2, EIF4B, ERBB2, FGF22, FZD8, GAL, GNG11, GNG8, H2AX, H2BC15, H2BC26, HCRTR2, HSBP1, IFNA6, IQGAP1, JAK3, KCNH4, KISS1, LAMC2, LMAN2, MAPK3, MLST8, MOV10, MRPL41, NRG3, NUP98, OGN, OR2Y1, PAK1, PAQR3, PDE1A, PDE1C, PDGFA, PDGFB, PDGFRA, PDGFRB, PELI2, PHLPP1, PIK3CB, POLM, POMC, PPARD, PPP2R5B, PPP2R5D, PPP5C, PSMA1, PSMA2, PSMA3, PSMA5, PSMB1, PSMB2, PSMC2, PSMC6, PSMD1, PSMD11, PSMD12, PSMD14, PSMD2, PSMD3, PSMD5, PSMD7, PSMD8, PTK2, RASGRF1, REST, RNMT, RXRG, SAA1, SAR1B, SEC23A, SLC39A1, SST, TAF10, TCF7L2, TPMT, TRAPPC6A, TRIM34, TRPM4, UBA52, UNC119B, ZWINT

Column: pcbi.1004765.s016.xlsx-A_Reactome_gene_lists-Unnamed_175
Genes (88): AMDHD1, ARHGAP45, ATP1B4, CBL, CYP1B1, DAGLA, DCTN1, DEFB108B, EFNA2, EIF2S3, EIF4E, ERBB3, FGF23, GAB1, GALR1, GNG12, GNGT1, H2AZ1, H2BC17, HRAS, IFNA7, IRAK1, JUN, KCNH5, KISS1R, LAMC3, LMAN2L, MAPK7, MOV10, MRPL42, MTOR, NRG4, OMD, OR2Z1, PAFAH1B1, PAK2, PDE1A, PDE1B, PDGFA, PDGFB, PDGFRA, PDGFRB, PDPK1, PEA15, PELI3, PHLPP2, PIK3R1, POLN, PPARG, PPBP, PPP2R5C, PPP2R5E, PRKACA, PSMA2, PSMA3, PSMA4, PSMA6, PSMB10, PSMB3, PSMC3, PSMD1, PSMD10, PSMD12, PSMD13, PSMD2, PSMD3, PSMD4, PSMD6, PSMD8, PSMD9, PTPN1, RASGRF2, RPS27A, RUVBL1, SCFD1, SCO1, SEC24A, SLC39A10, SSTR1, TAC1, TAF11, TERT, TRAPPC6B, TRIM35, TRPM5, UBA6, UGDH, WDR19

Column: pcbi.1004765.s016.xlsx-A_Reactome_gene_lists-Unnamed_176
Genes (89): AMN, ATP2A1, CBLB, CYP21A2, DAGLB, DDIT3, DEFB110, DYNC2I2, EFNA3, EIF4EBP1, ERBB4, FGF21, FGF3, GAB2, GALR2, GNG13, GNGT2, H2BC12L, H3C1, HRH1, HSF1, IFNA8, INCENP, IRS1, KBTBD7, KCNH6, KNG1, MAGT1, MAPKAP1, MRPL43, MTOR, NCAM1, OR3A1, P3H1, PAK1, PAK3, PAPSS1, PAQR3, PDE1B, PDE1C, PDGFB, PDGFRA, PDGFRB, PDPK1, PEA15, PEBP1, PHB1, PIK3CA, PIK3R2, POLQ, PPARGC1A, PPP2R5D, PPY, PRKACB, PRKCA, PSMA3, PSMA4, PSMA5, PSMA7, PSMB11, PSMB4, PSMC4, PSMD10, PSMD11, PSMD13, PSMD14, PSMD3, PSMD4, PSMD5, PSMD7, PSMD9, PSME1, PTPN11, RIMS1, RUVBL2, SCO2, SEC13, SEC24B, SEH1L, SLC39A14, SSTR2, TAC3, TAF12, TLE1, TRAPPC9, TRIM38, TRPM6, UBA7, UGP2

Column: pcbi.1004765.s016.xlsx-A_Reactome_gene_lists-Unnamed_177
Genes (90): AMPD1, ATP2A2, CCL17, CYP24A1, DDOST, DEFB112, DGKA, EFNA4, EIF4G1, EREG, FGF4, FKBP1B, GALR3, GCK, GNG2, GP1BA, H3-3A, H4C1, HSP90AA1, HTR2A, IFNAR1, INPP5B, IRS2, KCNH7, KIT, LHB, MAN1A1, MAPKAPK2, MRPL44, NCAM1, NCR2, NEFL, OR3A2, P3H2, PAK2, PAPSS2, PAQR3, PDE1A, PDE1C, PDGFA, PDGFRA, PDGFRB, PDPK1, PEA15, PEBP1, PHB1, PIK3CA, PIK3CB, PIK3R4, POLR2A, PPARGC1B, PPP2R5E, PRKACG, PRKCB, PSMA4, PSMA5, PSMA6, PSMA8, PSMB2, PSMB5, PSMC5, PSMD11, PSMD12, PSMD14, PSMD2, PSMD4, PSMD5, PSMD6, PSMD8, PSME1, PSME2, PTGDR2, PTPN6, RPS6KA1, SAP130, SEC16A, SEC24C, SERPINE1, SKP1, SLC39A2, SSTR3, TACR1, TAF13, TLE2, TRIM45, TRPM7, TUSC3, UBB, UGT1A1, WDR35

Column: pcbi.1004765.s016.xlsx-A_Reactome_gene_lists-Unnamed_178
Genes (88): AMPD2, ATP2A3, CCL22, CYP27A1, DDX11, DEFB113, DGKB, DYNC2I1, EFNA5, EIF4H, EVL, FGF5, FLVCR1, GAST, GCKR, GNG3, GP1BB, H2AC18, HAUS2, HSP90AB1, HTR2B, IFNAR2, IQGAP1, ITGA2B, KCNH8, KITLG, LHCGR, MAN1A2, MAPKAPK3, MRPL45, NCK1, NEFL, NF1, OR3A3, P3H3, PAK3, PC, PDE1B, PDGFA, PDGFB, PDGFRB, PDPK1, PEA15, PEBP1, PGR, PIK3CB, PIK3CD, PLCG1, POLR2B, PPM1A, PPT1, PSEN2, PSMA1, PSMA5, PSMA6, PSMA7, PSMB1, PSMB3, PSMB6, PSMC6, PSMD12, PSMD13, PSMD2, PSMD3, PSMD5, PSMD6, PSMD7, PSMD9, PSME2, PSME3, PTGER3, RAC1, RPS6KA2, SAP18, SEC16B, SEC24D, SESN1, SLC25A4, SLC39A3, SSTR4, TACR2, TAF1A, TLE3, TRIM46, TRPM8, UAP1, UBC, UGT1A3

Column: pcbi.1004765.s016.xlsx-A_Reactome_gene_lists-Unnamed_179
Genes (85): AMPD3, ATP6AP1, CCR2, CYP27B1, DEFB114, DERL2, DGKD, EFNB1, EIF5, FBXO17, FGF6, FTH1, GCG, GNG4, GP5, H2AC20, HDAC1, HSPA12A, HTR2C, IFNB1, IQGAP2, ITGB3, KCNJ1, KIF3A, KL, LOX, LPAR1, MAN1B1, MARK3, MRPL46, NCK2, NF1, NR4A1, PCK1, PDE1C, PDGFB, PDGFRA, PDPK1, PEA15, PEBP1, PHB1, PIK3CD, PIK3R1, PLCG2, POLR2C, PPP2CA, PPT2, PSENEN, PSMA2, PSMA6, PSMA7, PSMA8, PSMB10, PSMB4, PSMB7, PSMD1, PSMD13, PSMD14, PSMD3, PSMD4, PSMD6, PSMD7, PSMD8, PSME1, PSME3, PSME4, PYY, RAC2, RPS6KA3, SAP30, SEC22A, SEC31A, SESN2, SLC25A5, SLC39A4, SSTR5, TACR3, TAF1B, TLE4, TRIM48, TRPV1, UBE2A, UGGT1, UGT1A4, YWHAE

Column: pcbi.1004765.s016.xlsx-A_Reactome_gene_lists-Unnamed_180
Genes (88): AMT, ATP6V0A1, CCR6, CYP2C19, DEFB115, DGKE, DHDDS, EFNB2, EIF5B, FBXO2, FGF7, FTL, GCGR, GNG5, GP6, GPC1, H2BC21, HDAC8, HSPA12B, IFNG, IL17RD, IQGAP3, ITGB3BP, KCNJ10, KIF3B, KLB, LOXL1, LPAR2, MAN1C1, MDM2, MRPL47, NEFL, NR4A1, NRAS, OR4A15, PCK2, PDGFA, PDGFRA, PDGFRB, PEA15, PEBP1, PFN1, PHB1, PHLPP1, PIK3R1, PIK3R2, POLR2D, PPP2CA, PPP2CB, PRKAA2, PSMA1, PSMA3, PSMA7, PSMA8, PSMB1, PSMB11, PSMB5, PSMB8, PSMD10, PSMD14, PSMD2, PSMD4, PSMD5, PSMD7, PSMD8, PSMD9, PSME2, PSME4, PSMF1, RAF1, RGR, RPS6KA6, SAP30L, SEC22B, SEC61A1, SESN3, SLC25A6, SLC39A5, TAC1, TAF1C, TBXA2R, TNKS, TRIM5, TRPV2, UBE2B, UGGT2, UGT1A5, YWHAG

Column: pcbi.1004765.s016.xlsx-A_Reactome_gene_lists-Unnamed_181
Genes (87): AMY1A, ATP6V0A2, CD14, CYP2C8, DEFB116, DGKG, DHPS, EFNB3, ELAC2, FBXO27, FGF8, FXYD1, GHRH, GNG7, GP9, GPC2, H3C15, HERC2, HSPA13, IFNGR1, IL2, ITGB1, ITPR1, KCNJ11, KIFAP3, KRAS, LOXL2, LPAR3, MAN2A1, MEF2A, MRPL48, NF1, NRAS, NRG1, OR4A16, PDGFB, PDGFRB, PDPK1, PEBP1, PFKFB1, PFN2, PHB1, PHLPP2, PIK3CA, PIK3R2, PIK3R3, POLR2E, PPP2CB, PPP2R1A, PRKAB2, PSMA2, PSMA4, PSMA8, PSMB1, PSMB10, PSMB2, PSMB6, PSMB9, PSMD11, PSMD2, PSMD3, PSMD5, PSMD6, PSMD8, PSMD9, PSME1, PSME3, PSMF1, PSPH, RAP1A, RGS1, RRAS, SEC22C, SEC61A2, SETD1A, SFN, SLC39A6, SSRP1, TAC3, TAF1D, TNKS2, TRH, TRIM6, TRPV3, UBE2C, UGT1A6, USO1

Column: pcbi.1004765.s016.xlsx-A_Reactome_gene_lists-Unnamed_182
Genes (86): AMY1B, ATP6V0A4, CD160, CYP2C9, DGKH, DIS3, EGF, ELAVL1, FBXO3, FGF9, FXYD2, GHRHR, GNG8, GPC3, GRB14, H2AC4, H2BC26, HSPA14, IFNGR2, IL2RA, ITGB3BP, ITPR2, KCNJ12, KSR1, LMAN1, LOXL3, LPAR4, MAN2A2, MEF2C, MRPL49, NR4A1, NRG1, NRG2, OR4A47, PDGFRA, PDPK1, PEA15, PFKFB2, PHB1, PHLPP1, PIK3CA, PIK3CB, PIK3R3, PKN1, POLR2F, PPP2CA, PPP2R1A, PPP2R1B, PRKAG2, PSMA3, PSMA5, PSMB1, PSMB10, PSMB11, PSMB3, PSMB7, PSMC1, PSMD12, PSMD3, PSMD4, PSMD6, PSMD7, PSMD9, PSME1, PSME2, PSME4, PTK2, PYCR1, RAP1B, RGS10, SEC23A, SEC61B, SETD1B, SKI, SLC17A7, SLC39A7, SUPT16H, TACR1, TAF1L, TRHR, TRIM62, TRPV4, TRRAP, UBE2D1, UGT1A7, YKT6

Column: pcbi.1004765.s016.xlsx-A_Reactome_gene_lists-Unnamed_183
Genes (85): AMY2A, ATP6V0B, CD180, CYP2J2, DEFB118, DGKI, DMBT1, EGFR, ELL, FBXO4, FGFR1, FXYD3, GHRL, GNGT1, GPC4, GRB2, H2AC6, H3-4, HSPA1A, IKBKB, IL2RB, ITPR3, ITSN1, KCNJ14, KSR2, LMAN1L, LOXL4, LPAR5, MANEA, MRPL50, NRAS, NRG2, NRG3, PDGFRB, PEA15, PEBP1, PFKFB3, PHLPP1, PHLPP2, PIK3CB, PIK3R1, PKN2, POLR2G, PPP2CA, PPP2CB, PPP2R1B, PPP2R5A, PSMA4, PSMA6, PSMB10, PSMB11, PSMB2, PSMB4, PSMB8, PSMC2, PSMD13, PSMD4, PSMD5, PSMD7, PSMD8, PSME1, PSME2, PSME3, PSMF1, PTPN11, PTPRA, PYCR2, RAPGEF3, RGL1, RGS11, SEC23IP, SEC61G, SETD2, SKIL, SLC18A2, SLC39A8, SUPT4H1, TACR2, TAF2, TRIM68, TRIO, TRPV5, UBA52, UBE2D2, UGT1A8

Column: pcbi.1004765.s016.xlsx-A_Reactome_gene_lists-Unnamed_184
Genes (86): AMY2B, ATP6V0C, CD19, CYP2R1, DEFB119, DGKK, DNAJB11, EGR2, EPRS1, FBXO44, FGFR2, FXYD4, GHSR, GNGT2, GPC5, GRB7, H2AC7, HSP90AA1, HSPA1B, IKBKG, IL2RG, ITSN1, KALRN, KCNJ15, LAMTOR2, LMAN2, LPAR6, LRP4, MCFD2, MRPL51, NRG1, NRG3, NRG4, OR4A5, PDPK1, PEBP1, PFKFB4, PHB1, PHLPP2, PIK3CA, PIK3CD, PIK3R2, PKN3, POLR2H, PPP2CB, PPP2R1A, PPP2R5A, PPP2R5B, PSMA5, PSMA7, PSMB11, PSMB2, PSMB3, PSMB5, PSMB9, PSMC3, PSMD14, PSMD5, PSMD6, PSMD8, PSMD9, PSME2, PSME3, PSME4, PTK2, PTPRA, PYCR3, RAF1, RAPGEF4, RGS12, RORA, SEC24A, SETD3, SH3RF1, SLC18A3, SLC3A1, SMAD2, SUPT5H, TACR3, TAF3, TRIM8, TRPC3, TRPV6, UBB, UBE2D3, UGT1A9

Column: pcbi.1004765.s016.xlsx-A_Reactome_gene_lists-Unnamed_185
Genes (88): ANGPTL4, ATP6V0D1, CD200, CYP2U1, DEFB121, DGKQ, DNAJB9, ENAH, ERCC2, FBXO6, FGFR3, FXYD6, GIP, GNRH1, GPC6, GUCY1A2, H2AC14, HSPA1L, IL17RD, IL3, INCENP, JAK1, KCNJ16, KDM1A, LAMTOR3, LMAN2L, LTB4R, LTBP1, MDC1, MLST8, MRPL52, NRG2, NRG4, PAG1, PEA15, PFKL, PGF, PHB1, PHLPP1, PIK3CA, PIK3CB, PIK3R1, PLCG1, PLK1, POLR2I, PPP2R1A, PPP2R1B, PPP2R5B, PPP2R5C, PSMA6, PSMA8, PSMB2, PSMB3, PSMB4, PSMB6, PSMC1, PSMC4, PSMD2, PSMD6, PSMD7, PSMD9, PSME1, PSME3, PSME4, PSMF1, PTPN11, PTPRA, QDPR, RAF1, RAP1A, RASGRP1, RGS14, RXRA, SEC24B, SETD7, SKP1, SLC1A1, SLC3A2, SMAD3, TAF1, TAF4, TRH, TRPC6, TSC22D3, TYK2, UBC, UBE2D4, UGT2A1

Column: pcbi.1004765.s016.xlsx-A_Reactome_gene_lists-Unnamed_186
Genes (88): ANKRD1, ATP6V0D2, CD200R1, CYP39A1, DEFB123, DGKZ, DNAJC19, EOMES, ERCC3, FBXW11, FGFR4, FXYD7, GIPR, GNRH2, GRB2, GUCY1A1, H2BC1, HSPA2, IL18, IL3RA, ITGB3BP, JAK2, KCNJ2, KDM4C, KMT5A, LAT, LNPEP, LTB4R2, LTBP2, MGAT1, MOV10, MRPL53, NRG3, OR4B1, PAQR3, PEBP1, PFKM, PHB1, PHLPP1, PHLPP2, PIK3CB, PIK3CD, PIK3R2, PMF1, POLR2J, PPP2CA, PPP2R1B, PPP2R5A, PPP2R5C, PPP2R5D, PSMA7, PSMB1, PSMB3, PSMB4, PSMB5, PSMB7, PSMC2, PSMC5, PSMD3, PSMD7, PSMD8, PSME1, PSME2, PSME4, PSMF1, PTK2, PTPRA, RAF1, RAP1A, RAP1B, RASGRP2, RGS18, SAT1, SCD, SEC24C, SKP2, SLC1A2, SLC40A1, SMAD4, TAF10, TAF4B, TRHR, TRPC7, TTYH1, UBA52, UBE2E1, UGT2B10, USP34

Column: pcbi.1004765.s016.xlsx-A_Reactome_gene_lists-Unnamed_187
Genes (86): AOC1, ATP6V0E1, CD207, CYP46A1, DEFB124, DHH, DNAJC24, EP300, ERCC6, FBXW7, FGG, G6PC1, GLP1R, GNRHR, GRSF1, H2BC3, HSPA4, IL1A, IL5, JAK3, KCNJ3, KIF14, KIF18A, LAT2, LRP1, LTBP3, MC1R, MGAT2, MRPL54, MTOR, NRG4, OR4C11, PDE1A, PFKP, PHB1, PHLPP2, PIK3CA, PIK3CD, PIK3R1, PIK3R3, POLR2K, PPP1CB, PPP2CB, PPP2R5A, PPP2R5B, PPP2R5D, PPP2R5E, PSMA8, PSMB10, PSMB4, PSMB5, PSMB6, PSMB8, PSMC3, PSMC6, PSMD4, PSMD8, PSMD9, PSME2, PSME3, PSMF1, PTEN, PTPN11, PTPRA, RAF1, RAP1A, RAP1B, RAPGEF2, RGS19, RHOA, SEC24D, SETDB1, SHMT1, SIN3A, SLC1A3, SLC41A1, SMAD7, SMURF1, TAF11, TAF5, TTYH2, UBA7, UBE2E2, UGT2B11, USP8, UTS2

Column: pcbi.1004765.s016.xlsx-A_Reactome_gene_lists-Unnamed_188
Genes (86): AOC2, ATP6V0E2, CD209, CYP4A11, DEFB125, DLG4, DNAJC3, EPAS1, ESR1, FBXW8, FN1, G6PC2, GLP2R, GSK3A, GUCY1B1, HSPA4L, IL1B, IL5RA, KALRN, KCNJ4, KIF18A, KIF20A, LCK, LTBP4, M6PR, MC2R, MGAT3, MRPL55, NCAM1, OR4C12, PAQR3, PDE1B, PGAM1, PHLPP1, PIK3CA, PIK3CB, PIK3R1, PIK3R2, PLCG1, POLR2L, PPP1CC, PPP2CA, PPP2R1A, PPP2R5B, PPP2R5C, PPP2R5E, PPP5C, PSMB1, PSMB11, PSMB5, PSMB6, PSMB7, PSMB9, PSMC4, PSMD1, PSMD5, PSMD9, PSME1, PSME3, PSME4, PTK2, PTPN11, PTPRA, RAF1, RAP1A, RAP1B, RAPGEF2, RASA1, RGS20, RHOB, SEC31A, SETDB2, SIN3B, SLC1A6, SLC25A10, SLC41A2, SMARCD3, SMURF2, TAF12, TAF6, TTYH3, UBB, UBE2E3, UGT2B15, UTS2B, WIF1

Column: pcbi.1004765.s016.xlsx-A_Reactome_gene_lists-Unnamed_189
Genes (88): AOC3, ATP6V1A, CD22, CYP4A22, DEFB126, DOHH, DRD1, ESR2, FCGR1A, FRS2, G6PC3, GNA11, GPBAR1, GSK3B, H2BC5, H3-3A, HSPA5, IL1R1, IQGAP1, KBTBD7, KCNJ5, KIF23, KIF2A, LCP2, LUM, MARCO, MC3R, MGAT4A, MRPL9, NEFL, OR4C13, PDE1A, PDE1C, PGAM2, PHLPP2, PIK3CB, PIK3CD, PIK3R1, PIK3R2, PIK3R3, PPIE, PPP1R12A, PPP2CA, PPP2CB, PPP2R1B, PPP2R5C, PPP2R5D, PPP5C, PRKAA1, PSMB10, PSMB2, PSMB6, PSMB7, PSMB8, PSMC1, PSMC5, PSMD10, PSMD6, PSME1, PSME2, PSME4, PSMF1, PTPN6, PTPRA, RAF1, RAP1A, RAP1B, RAPGEF2, RASA1, RASA2, RGS21, RHOG, SERPINA1, SLC1A7, SLC25A1, SLC25A15, SLC43A1, SMARCA2, SMURF2, SOCS1, TAF13, TAF9, UBA52, UBC, UBE2F, UGT2B17, UTS2R, WNT1

Column: pcbi.1004765.s016.xlsx-A_Reactome_gene_lists-Unnamed_190
Genes (88): AOX1, ATP6V1B1, CD226, CYP4B1, DEFB127, DOLK, DRD2, EPHA1, ESRRA, FRS3, GABRA1, GNA12, GPER1, GTF2A1, H2BC9, HABP4, HSPA6, IL1R2, IRS1, KCNJ6, KIDINS220, KIF2A, KIF2B, LYN, MADCAM1, MASP1, MC4R, MGAT4B, MRPS10, NF1, OR4C15, PDE1B, PDGFA, PGD, PIK3CA, PIK3CD, PIK3R1, PIK3R2, PIK3R3, PLCG1, PPP1R12B, PPP2CB, PPP2R1A, PPP2R5A, PPP2R5D, PPP2R5E, PPP4C, PRKAA2, PSMA1, PSMB11, PSMB3, PSMB7, PSMB8, PSMB9, PSMC2, PSMC6, PSMD11, PSMD7, PSME2, PSME3, PSMF1, PTK2, RAF1, RAP1A, RAP1B, RAPGEF2, RASA1, RASA2, RASA3, RASGRP1, RGS4, SCG3, SFN, SLC22A1, SLC25A2, SLC25A20, SLC43A2, SMARCA4, SNW1, SOCS3, TAF1L, TAF9B, UBB, UBE2E1, UBE2G1, UGT2B28, WNT3, XCL1

Column: pcbi.1004765.s016.xlsx-A_Reactome_gene_lists-Unnamed_191
Genes (88): APIP, ATP6V1B2, CD247, CYP4F11, DEFB128, DOLPP1, DRD3, EPHA10, ESRRB, FCGR2B, FYN, GABRA2, GNA13, GPR132, GTF2A2, H2BC11, HBB, IL1RAP, IRS2, KCNJ8, KIF2B, KIF2C, KIT, MALT1, MATN1, MC5R, MCFD2, MGAT4C, MRPS11, NGF, OR4C16, PDE1C, PDGFB, PGK1, PIK3CB, PIK3R1, PIK3R2, PLCG1, PPP1R14A, PPP2CA, PPP2R1A, PPP2R1B, PPP2R5B, PPP2R5E, PPP4R2, PPP5C, PRKAB1, PSMA2, PSMB2, PSMB4, PSMB8, PSMB9, PSMC1, PSMC3, PSMD1, PSMD12, PSMD8, PSME3, PSME4, PTK2, PTPRA, RAP1A, RAP1B, RAPGEF1, RAPGEF2, RASA1, RASA2, RASA3, RASA4, RASGRP3, RGS6, SELP, SH3D19, SLC22A2, SLC25A21, SLC27A1, SLC44A1, SMARCB1, SP1, SPSB1, TAF2, TBP, UBC, UBE2G2, UBE2L6, UGT2B4, WNT3A, XCL2

Column: pcbi.1004765.s016.xlsx-A_Reactome_gene_lists-Unnamed_192
Genes (86): APOA1, ATP6V1C1, CD27, CYP4F2, DEFB129, DPAGT1, DRD4, EPHA2, ESRRG, FCGR3A, GABRA3, GDNF, GNA14, GPR17, GTF2B, H2BC12, HBD, HSPA8, IL1RN, ITGA2B, KCNJ9, KIF2C, KIF5A, KITLG, MAP2K1, MATN3, MCHR1, MGAT5, MIA3, MRPS12, NR4A1, OR4C3, PDGFA, PDGFRA, PGLS, PIK3CD, PIK3R2, PIK3R3, PPP2CA, PPP2CB, PPP2R1B, PPP2R5A, PPP2R5C, PPP5C, PRKAB2, PRKCA, PSMA3, PSMB3, PSMB5, PSMB9, PSMC1, PSMC2, PSMC4, PSMD10, PSMD13, PSMD9, PSME4, PSMF1, PTPN6, RAF1, RAP1B, RAPGEF2, RASA1, RASA2, RASA3, RASA4, RASAL1, REL, RGS7, SERPINA1, SH3GL2, SLC32A1, SLC44A2, SLC5A5, SMARCC1, SMARCD3, SPSB2, SURF1, TAF3, TCEA1, UBE2H, UBE2N, UGT2B7, UNC79, WNT4, XCR1

Column: pcbi.1004765.s016.xlsx-A_Reactome_gene_lists-Unnamed_193
Genes (86): APOA2, ATP6V1C2, CD274, CYP4F22, DEFB130A, DPH1, DRD5, ELOC, EPHA3, ETF1, FGF1, GABRA4, GFRA1, GNA15, GPR18, GTF2E1, H2BC13, HBE1, HSPA9, IL2, ITGB3, KCNK1, KIF5B, KL, KNTC1, MAP2K2, MATN4, MCHR2, MIA3, MRPS14, MSR1, NRAS, OR4C45, PDGFB, PDGFRB, PGM1, PIK3R1, PIK3R3, PLCG1, PPP2CB, PPP2R1A, PPP2R5A, PPP2R5B, PPP2R5D, PRKACA, PRKAG1, PRKDC, PSMA1, PSMA4, PSMB4, PSMB6, PSMC1, PSMC2, PSMC3, PSMC5, PSMD11, PSMD14, PSME1, PSMF1, PTK2, PTPRA, RALA, RAPGEF1, RASA1, RASA2, RASA3, RASA4, RASAL1, RASAL2, RELA, RGS8, SERPINE1, SLC2A4, SLC38A1, SLC44A3, SLC6A11, SMARCC2, SP1, SPSB4, TACO1, TAF4, UBE2J1, UNC80, USP18, WNT5A, XK

Column: pcbi.1004765.s016.xlsx-A_Reactome_gene_lists-Unnamed_194
Genes (84): APOA4, ATP6V1D, CD28, CYP4F3, DEFB131A, DPH2, DUSP1, ELOB, EPHA4, EXOSC1, FGF10, GABRA5, GFRA2, GNAI1, GPR31, GTF2E2, H2BC14, HBG1, HSPH1, IL2RA, ITPR1, KCNK10, KLB, KLC1, LEMD2, MAP2K4, MFAP1, MLEC, MLN, MRPS15, MYH1, NRG1, OR4C46, PDGFC, PDPK1, PGM2, PIK3R2, PLCG1, PPP2CA, PPP2R1A, PPP2R1B, PPP2R5B, PPP2R5C, PPP2R5E, PRKAG2, PRPF19, PSMA1, PSMA2, PSMA5, PSMB5, PSMB7, PSMC2, PSMC3, PSMC4, PSMC6, PSMD12, PSMD2, PSME2, PTK2, PTPRA, RAF1, RALB, RAPGEF2, RASA2, RASA3, RASA4, RASAL1, RASAL2, RASAL3, RGS9, RICTOR, SERPINF2, SLC38A2, SLC44A4, SLC6A12, SMARCD1, SNAP23, SREBF1, STUB1, TAF4B, TBL1X, UBE2J2, WNK1, WNT8A

Column: pcbi.1004765.s016.xlsx-A_Reactome_gene_lists-Unnamed_195
Genes (86): APOA5, ATP6V1E1, CD300A, CYP4F8, DEFB132, DPH3, DUSP10, ELOA, EPHA5, EXOSC2, FGF16, GABRA6, GFRA4, GNAI2, GPR37, GTF2F1, H2BC15, HBG2, ID1, IL2RB, ITPR2, KCNK13, KLC2, KRAS, LEMD3, MAP2K7, MFAP2, MLNR, MOGS, MRPS16, MYH13, NRG2, OR4C5, PDGFD, PEA15, PHKA1, PIK3R3, PPP2CA, PPP2CB, PPP2R1B, PPP2R5A, PPP2R5C, PPP2R5D, PPP5C, PRKAG3, PSMA2, PSMA3, PSMA6, PSMB6, PSMB8, PSMC3, PSMC4, PSMC5, PSMD1, PSMD13, PSMD3, PSME3, PTK2B, PTPRA, RAD1, RAF1, RALGDS, RAP1A, RASA1, RASA3, RASA4, RASAL1, RASAL2, RASAL3, RASGEF1A, RHO, RPS27A, SERPING1, SLC44A5, SLC5A7, SLC6A7, SMARCD2, SNAPIN, SREBF2, TAF5, TAP1, TBL1XR1, UBE2K, VCAM1, WNK2, WNT8B

Column: pcbi.1004765.s016.xlsx-A_Reactome_gene_lists-Unnamed_196
Genes (83): APOB, ATP6V1E2, CD300C, CYP51A1, DPH5, DUSP16, EPHA6, EXOSC3, FGF17, GABRB1, GIT1, GNAI3, GPR37L1, GTF2F2, H2BC17, HDAC1, IFNB1, IL2RG, ITPR3, KCNK16, KLC3, KSR1, LIG1, MAP3K1, MFAP3, MPDU1, MRPS17, MYH15, NRG3, OR4C6, PDGFRA, PEBP1, PHKA2, PLCG1, PPP2CB, PPP2R1A, PPP2R5A, PPP2R5B, PPP2R5D, PPP2R5E, PRKACA, PSMA1, PSMA3, PSMA4, PSMA7, PSMB7, PSMB9, PSMC4, PSMC5, PSMC6, PSMD10, PSMD14, PSMD4, PSME4, PTPN6, RAD17, RAF1, RAP1A, RAP1B, RASA2, RASA4, RASAL1, RASAL2, RASAL3, RASGEF1A, RASGRF1, RLN3, RPS6KB2, SHC1, SLC47A1, SLC6A1, SLC6A8, SMARCD3, SNF8, SULT2A1, TAF6, TAP2, TBX5, TFAM, UBE2L3, WNK3, WNT9A, XAF1

Column: pcbi.1004765.s016.xlsx-A_Reactome_gene_lists-Unnamed_197
Genes (84): APOC2, ATP6V1F, CD300E, CYP7A1, DEFB134, DPH6, DUSP2, EPHA7, EXOSC4, FGF18, GABRB2, GNAL, GPC1, GPR39, GTF2H1, H3C1, HDAC2, IGFBP7, IL3, JAK1, KCNK17, KLC4, KSR2, LIN37, MAP3K11, MFAP4, MPI, MRPS18A, MTNR1A, MYH2, NRG4, OR4D1, PDGFRB, PHB1, PHKB, PLCG2, PPP2R1A, PPP2R1B, PPP2R5B, PPP2R5C, PPP2R5E, PPP5C, PRKACB, PSMA2, PSMA4, PSMA5, PSMA8, PSMB8, PSMC1, PSMC5, PSMC6, PSMD1, PSMD11, PSMD2, PSMD5, PSMF1, PTPRA, RAD18, RALA, RAP1B, RAPGEF2, RASA3, RASAL1, RASAL2, RASAL3, RASGEF1A, RASGRF1, RASGRF2, RRH, SH3KBP1, SLC47A2, SLC6A11, SMARCE1, SMOX, SNX2, SOD1, TAF9, TAPBP, TBL1X, TEAD1, TFB2M, UBE2L6, WNK4, XIAP

Column: pcbi.1004765.s016.xlsx-A_Reactome_gene_lists-Unnamed_198
Genes (84): APOC3, ATP6V1G1, CD300LB, CYP7B1, DEFB135, DPH7, DUSP4, ELOC, EPHA8, EXOSC5, FGF19, GABRB3, GNAQ, GPR4, GRB2, GTF2H2, H4C1, HGF, IL1A, IL3RA, JAK2, KCNK18, KLK2, LAMTOR2, LIN52, MAP3K7, MFAP5, MRPS18B, MTNR1B, MUC1, MYH3, NTRK1, OR4D10, PDPK1, PHKG1, PHLPP1, PPP2CA, PPP2R1B, PPP2R5A, PPP2R5C, PPP2R5D, PPP5C, PRKACG, PRL, PSMA3, PSMA5, PSMA6, PSMB1, PSMB9, PSMC2, PSMC6, PSMD1, PSMD10, PSMD12, PSMD3, PSMD6, PTK2, RAD23A, RAF1, RALB, RAPGEF2, RASA1, RASA4, RASAL2, RASAL3, RASGEF1A, RASGRF1, RASGRF2, RASGRP1, RXFP3, SHC1, SLC4A1, SLC6A12, SMS, SMYD2, SNX5, SOS1, TAF9B, TBL1XR1, TEAD2, TTF1, UBE2M, WWP1, XPO1

Column: pcbi.1004765.s016.xlsx-A_Reactome_gene_lists-Unnamed_199
Genes (83): APOE, ATP6V1G2, CD300LD, CYP8B1, DEFB136, DPM1, DUSP5, ELOB, EPHB1, EXOSC6, FGF2, GABRG2, GNAS, GPR55, GRIN1, GTF2H3, H2AC18, H3C1, IL5, IL6, JAK3, KCNK2, KLK3, LAMTOR3, LIN54, MAPK1, MMP1, MRPS18C, MUC12, MYH4, NMB, NTRK2, OR4D11, PEA15, PHKG2, PHLPP2, POLR1F, PPP2CB, PPP2R5A, PPP2R5B, PPP2R5D, PPP2R5E, PRKACA, PRKCA, PRLR, PSMA4, PSMA6, PSMA7, PSMB10, PSMC1, PSMC3, PSMD1, PSMD10, PSMD11, PSMD13, PSMD4, PSMD7, PTPN11, RAD23B, RALGDS, RAP1A, RASA1, RASA2, RASAL1, RASAL3, RASGEF1A, RASGRF1, RASGRF2, RASGRP1, RASGRP3, RXFP4, SKP1, SLC4A10, SLC6A13, SMYD3, SNX9, SPARC, SQOR, TBP, TEAD1, TEAD3, UBE2N, YWHAZ
